Paper: PMC9006476
Gene lists read by software from the paper's tables and supplementary files (Rummagene). Names were converted to human gene symbols, whatever the organism studied; row order is not kept.

Column: 13098_2022_Article_823.nxml--Target
Caption: reagent (Invitrogen, USA) and then reverse-transcribed using a cDNA Synthesis Kit (Bio-Rad, USA, Cat: **1**)  Sequences of primer pairs used for amplification of mRNA by real time PCRFGFR2FGFR3FGFR4SREBP1ACC1SCD1ActinFASAMPKPPARαLKB1
Genes (7): FGFR2, STK11, SCD, SREBF1, FAS, FGFR4, FGFR3
